Paper: PMC5713216
Gene lists read by software from the paper's tables and supplementary files (Rummagene). Names were converted to human gene symbols, whatever the organism studied; row order is not kept.

Column: ijms-18-02246.nxml--Gene
Caption: and nine candidate variants, including clinically pathogenic flagged SNPs, remained from the two families (**Table 1**)  List of the variants surviving from initial filtering based on the TRS200, TRS129 analysis. Details of final candidates after targeted re-sequencing of the 200, 129 deafness genes, respectivelyHSPG2exon1exon4GPR98LAMA2HOXA1TNCPOU4F1TMPRSS3*TRIOBPCOL9A2exon3exon5TPRNCDH23KCNQ1MYO1C
Genes (12): ADGRV1, TRIOBP, CDH23, TPRN, HOXA1, COL9A2, HSPG2, TNC, MYO1C, LAMA2, KCNQ1, POU4F1
